Paper: PMC8764112
Source: Rummagene, which extracts columns of genes from supplementary tables. Genes are given as human symbols even where the study used another organism, and not in the table's order.

Column: jcbn21-59.nxml--Gene
Caption: of EP1, EP2, EP3, EP4, COX-1, COX-2, mPGES-1, and mPGES-2, and cPGES were prepared (**Table 1**)  Sequence location of primersCOX-1COX-2mPGES-1mPGES-2cPGESEP1EP2EP3EP4
Genes (7): PTGER4, PTGES2, PTGER1, PTGS2, PTGER3, PTGES, PTGES3
